Paper: PMC4870165
Source: Rummagene, which extracts columns of genes from supplementary tables. Genes are given as human symbols even where the study used another organism, and not in the table's order.

Column: v1.xml-Table_3-Genename
Genes (9): CBS, MTR, MTHFR, BHMT, TCN1, MTRR, BHMT2, TCN2, CTH
